Gene lists read by software from the paper's tables and supplementary files (Rummagene). Names were converted to human gene symbols, whatever the organism studied; row order is not kept.

Genes (5): XRCC1 BID CHEK2 ERBB3 SRC
Column: ijms-23-10539.nxml--Genes
Caption: with ten targets and RPPA with five targets are summarized in Table 6 and **Table 7**  The RPPA expression of candidate genes in the treatment response and endocrine therapy cohortBIDSRCCHEK2ERBB3XRCC1

Paper: PMC9501051
